Paper: PMC3142153
Source: Rummagene, which extracts columns of genes from supplementary tables. Genes are given as human symbols even where the study used another organism, and not in the table's order.

Column: pone.0022353.s005.doc-0-Unnamed_3
Caption: (1058 cases and 1562 controls, part of Replication 1) as a fast-track replication analysis [**Table S1**]  SNPs selected for fast-track replication. RAF(T2D) and RAF(NC), risk allele frequency in T2D cases and controls, respectively. OR, odds ratio for risk allele.(DOC)  Click here for additional data file
Genes (10): MGLL MAML2 DOCK5 KCNQ1 THRB GALNT18 MAGI2 CACNA1E SLCO6A1 CNTLN
